Paper: PMC4061732
Gene lists read by software from the paper's tables and supplementary files (Rummagene). Names were converted to human gene symbols, whatever the organism studied; row order is not kept.

Column: v1.xml-Table_2-GeneSymbol
Genes (14): ALB, CD5L, CLEC3B, CNTN1, CRP, GP5, GSN, MB, MRC2, NCAM1, PPIA, SELENBP1, SLC3A2, YWHAZ

Column: v1.xml-Table_3-GeneSymbol
Genes (7): AMY1A, CD5L, COL18A1, CRP, MCAM, MMRN2, PPIA

Column: v1.xml-Table_4-Gene_Symbol
Genes (11): CLEC3B, CP, CRP, GSN, HPX, LRG1, NCAM1, ORM1, PON1, SAA1, SERPINA10

Column: v1.xml-Table_5-Gene_Symbol
Genes (6): CD5L, CLEC3B, CRP, ORM1, PON1, SERPINA10
